Paper: PMC11638488
Source: Rummagene, which extracts columns of genes from supplementary tables. Genes are given as human symbols even where the study used another organism, and not in the table's order.

Column: research.0515.f1.docx-1-Antibody
Genes (6): CYP7A1, FGF19, CYP27A1, CYP7B1, NR0B2, NR1H4
